Paper: PMC6894500
Source: Rummagene, which extracts columns of genes from supplementary tables. Genes are given as human symbols even where the study used another organism, and not in the table's order.

Column: 12944_2019_Article_1154.nxml--Gene_Symbol
Caption: screened as the candidate genes, including 14 up-regulated and 11 down-regulated (Tables 2 and **3**)  The down regulated genes in lipid and glucose metabolismACACBPLA2G2DFABP2LPPR1Cyp17A1Cyp2C24Tmem30bIRS3A1BGRBP7EGR1
Genes (7): ACACB, A1BG, EGR1, RBP7, PLPPR1, FABP2, PLA2G2D
